Paper: PMC2702847
Source: Rummagene, which extracts columns of genes from supplementary tables. Genes are given as human symbols even where the study used another organism, and not in the table's order.

Column: v1.xml-Table_2-Gene_Name
Genes (5): DKC1 NHP2 NOP10 TERT TINF2
